Paper: PMC4281263
Gene lists read by software from the paper's tables and supplementary files (Rummagene). Names were converted to human gene symbols, whatever the organism studied; row order is not kept.

Column: v1.xml-Table_1-Unnamed_0
Genes (15): ALDH1A1, AOC3, BTC, CLDN23, CLDN8, CXCL1, CXCL2, FABP4, GYG2, LEP, LPL, MMP1, PPARG, RBP4, THRSP
